Paper: PMC6270628
Gene lists read by software from the paper's tables and supplementary files (Rummagene). Names were converted to human gene symbols, whatever the organism studied; row order is not kept.

Column: molecules-18-01775.nxml--Gene
Caption: (SOD), IL-2, IL-6, IL-10, interferon-γ (INF-γ) and glyceraldehyde 3-phosphate dehydrogenase (GAPDH) are shown in **Table 2**  Primers for Real-time PCRSODdownstream:IL-2IL-6IL-10IFN-rGAPDH
Genes (5): IL10 IL2 SOD1 GAPDH IL6
